Gene lists read by software from the paper's tables and supplementary files (Rummagene). Names were converted to human gene symbols, whatever the organism studied; row order is not kept.

Genes (517): NTRK3 NRP2 TEK DCN GZMA CNDP1 CD1C IGSF3 NCAN ITGB5 CD5 TNFRSF10A GFRA2 KITLG ERBB2 PGF PODXL2 CNTN5 VSIG4 DPP6 VEGFA GAS6 PVR PPY IL7 ITGB2 CA4 PARK7 OMG PEAR1 SIRT2 SERPINB6 DFFA CHI3L1 CXCL6 LRIG1 SLITRK6 PRSS8 CDH6 GLO1 CD83 AXL CDH3 DPP10 PEBP1 NID1 MOG BCL2L11 DSC2 THBS2 NID2 PRELP CLEC5A SPON2 PTPRS LAYN DNER SEZ6L2 FUCA1 CDON TNC CTSF SCARB2 MATN3 IL17RB CLEC1B WFIKKN1 CLSTN3 ROBO2 IGFBP6 TNFSF12 SCAMP3 MSLN FASLG TEAD1 CXCL5 CD177 ADM SORCS2 CADM3 TAFA5 PI3 ICAM1 IGF2R TREM1 MMP3 CD2AP PPIB LRRN1 SEMA3F KLK13 KLRD1 NUCB2 CX3CL1 LILRB4 CHRDL2 EFEMP1 PGLYRP1 S100A4 CKAP4 SIRPB1 AGRP C1QTNF1 CCL25 ITGB1 CD164 CXCL13 VASN TMPRSS5 ITGAV TYRO3 CCL11 GALNT2 SLITRK2 ARSB IL6 CFHR5 CEACAM1 SPINT1 STC1 CAPG ERBB3 AMBP CALCA CD48 FABP4 CXADR MDGA1 F7 DDC SOD2 GLRX PRDX1 APLP1 ITM2A CCL19 MFAP5 MIA FAS TNFSF13B SMOC2 IL16 MILR1 METRNL SPARCL1 ENG PON2 CA9 SOST GAL ENO2 TNFSF14 RARRES2 FLRT2 PRSS27 GUSB NOTCH1 MBL2 SPINT2 EPHB4 RELT CPE YES1 KAZALD1 SMPD1 CHL1 SELP CD4 KLK10 TNFRSF12A DPP4 CD74 BGN CNTN4 CLEC11A NTRK2 NCAM1 NPTXR ENTPD6 COMP IL27 PLXNB2 WFDC2 S100A11 TIMP1 MERTK CTSH BCAN KLK6 KYNU SELL HS6ST1 TCN2 ANGPTL4 CD84 CDCP1 CXCL9 NECTIN4 CRTAC1 ESAM MB KYAT1 CRH CST3 FCN2 HGF RGMB CTSD TIMD4 LYN MMP7 CFC1 MAP2K6 SOD1 PTPRF GUF1 KLK11 CCL23 TNFRSF6B CCL24 ALCAM DKK3 PCSK9 KIT RET DOLK MMP12 PLXDC1 STX8 GZMB GLB1 PRCP VWC2 CD200R1 GP1BA CST6 CA12 ROBO1 VAMP5 ACAN MIF CRTAM PODXL APOM TNFRSF19 RSPO1 CD59 PTH1R FCGR2A MANF VCAM1 PAM LILRB5 XCL1 PCDH17 CCL17 THBS4 PDGFRB CCL4 IGFBPL1 FCGR3B OSMR CD46 TNFSF13 HAVCR1 DCBLD2 PVALB ST6GAL1 EDIL3 SIGLEC1 CCL16 MET CR2 TNFRSF4 CTSV MMP10 APEX1 LTBR TFPI IL18 CCL28 OMD ST3GAL1 WIF1 CLUL1 ROR1 APP PRTG XG SPOCK1 CRIM1 SCGB3A2 CANT1 RETN REG1A FAM3C PON3 EGFL7 DAG1 CPM SIGLEC10 ANGPT2 CD69 LGMN SCARF1 PLXNB1 CCL14 LPL LYVE1 DLL1 TIGAR FAM3B CGA CTSZ TIE1 CHIT1 AMIGO2 LRP11 IL36R CSTB BTN3A2 DDR1 VIM CD209 THOP1 CD99L2 ANGPTL7 CD38 FCRL1 SDC4 CPB1 CDH2 TXNDC5 CCL15 TPP1 TF B4GAT1 LY9 ARSA QPCT MEGF9 TMSB10 IFNLR1 NUDT5 ADGRG1 MARCO CRISP2 CD93 CNTN1 CDH1 UNC5C LILRB2 BAMBI TGM2 MYOC LILRB1 ANGPTL1 COL18A1 CTSL TACSTD2 CCL18 TFF3 TUBGCP5 PPP1R2 ABL1 ICOSLG CCL3 FLT4 CLEC7A SDC1 MATN2 CCDC80 TNFRSF13B LAIR1 CXCL1 PTN CTSO HAVCR2 CA14 CALR TIMP4 MESD NECTIN2 CD163 COCH COLEC12 GALNT10 TNFRSF11A FKBP4 CLSTN2 BOC AREG PCOLCE VEGFD QDPR SPARC CXCL10 ANG SELE DRAXIN TNFRSF21 IL13RA1 F11 MSR1 CXCL11 EDAR PILRA ACP6 PLXNB3 PROC TNFRSF9 CRELD2 PRSS2 TYMP SEZ6L SEMA7A SPINK1 SCARA5 DPP7 FURIN RSPO3 CD244 LTBP2 CD58 TNFRSF11B XPNPEP2 ADGRE2 PRDX5 CCN1 CTSS COL4A1 TGFBI CRHBP CA3 FSTL3 FABP2 SPP1 BCAM CXCL8 TLR3 TFF2 CLMP CD27 TGFBR3 RGMA WFIKKN2 CTSC IGFBP3 GPC1 EPHB6 CPA2 P4HB CXCL16 ENTPD5 CD109 CA2 PAG1 SEMA4C LAMA4 TNXB NPDC1 VCAN SPRY2 GPNMB IGF1R WNT9A CPXM1 DDAH1 REG4 RTN4R PAMR1 TNFRSF10C CLEC14A MCFD2 SERPINB8 PTK7 NBL1 COL1A1 CD40 ACVRL1 TNFSF10 EPHA2 CNTN2 PILRB NPPC NOMO1 ADA CTRC EZR IDUA LTA CPA1 CD300LG PAPPA C2 SPON1 GRN EGFR PLTP SUMF2 ENTPD2 CD200 SCARF2 AOC3 CCL21 HSPG2 SORT1 ERBB4 FCER2 CST5 B4GALT1 CD79B TNFRSF14 EDA2R CD160 MFGE8 SIGLEC7
Column: 13024_2025_882_MOESM2_ESM.xlsx-Sheet1-Protein

Genes (512): PILRB NUDT5 CHIT1 SIRT2 GALNT2 STC1 TIGAR FSTL3 LTBR CX3CL1 NCAM1 CNTN4 EDIL3 HS6ST1 NTRK3 CRH CD48 LILRB2 CXCL13 IGFBPL1 CD160 XPNPEP2 TGM2 DCBLD2 MSR1 CA12 CA4 CD2AP CST5 ACVRL1 GLRX FAM3B VSIG4 SDC1 CSTB CD99L2 CHRDL2 MBL2 DPP6 ERBB2 CD27 NECTIN4 MESD ARSA KLK10 REG1A MB NUCB2 FCER2 ERBB4 CR2 VAMP5 CCL16 TNFRSF19 IGFBP3 CCL11 PRDX1 OMD EZR CTSF SIGLEC1 P4HB MYOC CNTN2 SEZ6L2 S100A4 SOD2 EPHA2 PGLYRP1 IFNLR1 CD163 CCL18 TNFRSF10A TNC CNDP1 KAZALD1 PODXL2 TNFSF12 KLK13 TACSTD2 CLEC5A AGRP CCL4 QPCT CCL21 MET PTH1R AMIGO2 ITGB1 FLRT2 CLEC14A PAPPA IGFBP6 CD300LG ST6GAL1 LRP11 ENTPD5 SUMF2 CCL17 VCAN CRIM1 PPP1R2 PTK7 CD93 CGA BAMBI CCL23 KLRD1 GLO1 SIGLEC7 TYRO3 AMBP PLXDC1 COL4A1 IL17RB HGF SERPINB8 RTN4R CCN1 IL18 CXCL9 SEMA4C PTPRF CD83 DRAXIN ENTPD6 LTBP2 TFPI CTSC CD59 CTSL CD40 TEAD1 HAVCR1 ALCAM CXCL16 ACAN HSPG2 TIMD4 GLB1 ADA LYVE1 CTSV EGFL7 PEAR1 CRELD2 ACP6 TNFRSF14 CFC1 HAVCR2 CTSO SEZ6L CCL28 ICOSLG COL18A1 SCGB3A2 CFHR5 PARK7 EFEMP1 IL6 SPARCL1 SERPINB6 CD4 PAG1 AREG FABP4 CLMP METRNL PVALB ICAM1 CST6 CRTAC1 CXCL6 CTSZ TNFSF13 MERTK BCL2L11 LRIG1 DFFA ITGB5 GAL VWC2 EDAR SEMA7A CRISP2 CKAP4 PAM ENO2 CCL25 WFDC2 BCAN DAG1 KYAT1 RSPO3 DDR1 FCRL1 CRHBP CA2 TREM1 CDH3 S100A11 NPTXR LPL TNFRSF13B LAIR1 PON3 TXNDC5 CNTN1 CDCP1 CLEC1B CDH2 APOM VEGFA SEMA3F CD74 EGFR VASN NOTCH1 CD46 PLTP CD164 THOP1 AXL DKK3 TYMP CCL15 DCN CD5 TNFRSF9 CD177 ITGAV PAMR1 C1QTNF1 TMSB10 OSMR TMPRSS5 TNFRSF6B CCL24 SPON1 BCAM IL13RA1 KLK11 CHI3L1 CALCA TNFRSF11A COMP TEK TGFBI APLP1 CLUL1 NCAN ADGRG1 CAPG TFF2 SPON2 CD38 MMP12 TGFBR3 ITGB2 CRTAM GZMB PCSK9 CANT1 PODXL NID2 AOC3 BGN LY9 DDC RELT BTN3A2 ENG PRDX5 CA3 MEGF9 KYNU CLSTN2 SORCS2 NOMO1 TNXB RGMA ERBB3 SCARF2 PVR TNFRSF12A CDH6 APP NPPC CEACAM1 NID1 TIMP4 FASLG CPA2 EDA2R KITLG SIRPB1 CPA1 SPINT2 SELE CD69 SELL ANGPTL4 PRSS27 STX8 ROBO1 CNTN5 FKBP4 DLL1 RSPO1 CCDC80 DPP4 THBS2 MOG NPDC1 SPRY2 LYN DPP10 PGF SPARC PRCP PRSS2 FURIN PON2 ITM2A PCDH17 ADM MFGE8 CDH1 RET SPP1 CD79B PTPRS RETN GALNT10 TNFRSF11B CPXM1 DOLK CTSH GZMA C2 TLR3 CA14 PRSS8 KIT MMP7 CPE LAMA4 PROC DDAH1 TPP1 FABP2 COCH MAP2K6 CALR SELP GRN LILRB1 CTSD LTA GUF1 SCARA5 ARSB XCL1 MDGA1 COLEC12 TNFSF14 FCN2 SCARF1 NRP2 PPY WFIKKN2 CLSTN3 LILRB4 CHL1 IDUA TNFRSF4 CLEC11A YES1 PLXNB1 MSLN IGSF3 LRRN1 RGMB PRELP CD200R1 PEBP1 SCARB2 SDC4 ST3GAL1 ANGPTL1 SLITRK2 F7 ANGPTL7 MIA CCL19 ANGPT2 ESAM CPM CXCL5 LGMN IL16 MCFD2 ENTPD2 NTRK2 CD58 IGF2R TF TUBGCP5 VEGFD GPC1 LAYN DPP7 ABL1 B4GAT1 CA9 RARRES2 FAS MFAP5 MILR1 TCN2 CTSS PILRA CD200 SOD1 ROR1 TIE1 EPHB6 SMPD1 XG TNFSF13B FCGR2A CXCL1 UNC5C PCOLCE SIGLEC10 GUSB TNFRSF21 COL1A1 GPNMB PTN CXADR PI3 MATN3 DSC2 EPHB4 APEX1 TFF3 PLXNB3 TIMP1 MARCO SPOCK1 LILRB5 TNFRSF10C ANG CD244 IL7 SMOC2 SCAMP3 CCL14 WNT9A NBL1 GP1BA CTRC CD84 REG4 ROBO2 CXCL11 THBS4 NECTIN2 CADM3 ADGRE2 KLK6 OMG FCGR3B DNER CXCL8 PDGFRB VIM GAS6 CDON CD209 QDPR PPIB WFIKKN1 SORT1 CST3 TNFSF10 IL36R MATN2 SPINT1 CPB1 GFRA2 CLEC7A SLITRK6 IGF1R CXCL10 CD1C B4GALT1 VCAM1 BOC PLXNB2 MIF MANF SOST F11 CD109 TAFA5 FAM3C SPINK1 CCL3 FUCA1 PRTG
Column: 13024_2025_882_MOESM3_ESM.xlsx-Sheet1-Protein; 13024_2025_882_MOESM4_ESM.xlsx-Sheet1-Protein; 13024_2025_882_MOESM5_ESM.xlsx-Sheet1-Protein

Genes (19): ITGB2 CCL11 GZMB ABL1 MMP7 ENO2 WIF1 CHIT1 PRDX1 CLEC5A CCL3 THOP1 FLT4 DDC PLTP APEX1 MMP10 SMOC2 KAZALD1
Column: 13024_2025_882_MOESM6_ESM.xlsx-Blad1-Supplementary_Table_6_Overview_sensitivity_parameters_PEA_custom_panels

Paper: PMC12392567
